Paper: PMC9913626
Gene lists read by software from the paper's tables and supplementary files (Rummagene). Names were converted to human gene symbols, whatever the organism studied; row order is not kept.

Column: cancers-15-00641.nxml--Gene_Name
Caption: as several of the identified proteins previously are associated with various cancers, including MPM (**Table 5**)  Proteins included in the classifiers for either MPM or subtype classification. Proteins are annotated with the associated gene ontology biological process and whether they have previously been shown to be related to either mesothelioma or other cancer formsLGALS3BPPOSTNHPSPOCK2TGFBIAMBPNIPBLMUC5BWARS1A1BGCLEC11AFNDC1VCANCOL11A1THBS2LAMA4
Genes (15): EFEMP1, COL12A1, HP, DDX27, AGRN, NIPBL, AMBP, POSTN, LGALS3BP, TGFBI, ITLN1, MMS22L, SPOCK2, MDK, GC

Column: cancers-15-00641.nxml--Gene
Genes (16): SPOCK2, HP, LAMA4, LGALS3BP, TGFBI, MUC5B, NIPBL, AMBP, A1BG, CLEC11A, THBS2, WARS1, FNDC1, VCAN, POSTN, COL11A1
